Paper: PMC8788908
Source: Rummagene, which extracts columns of genes from supplementary tables. Genes are given as human symbols even where the study used another organism, and not in the table's order.

Column: 10528_2022_10184_MOESM1_ESM.doc-0-Name
Caption: Supplementary file1 (DOC 36 KB)
Genes (12): ANLN, ATP2A2, CFL2, CNEP1R1, E2F3, GAPDH, HNRNPD, OTUD4, SCD, SEC23A, XIAP, YWHAG
